Gene lists read by software from the paper's tables and supplementary files (Rummagene). Names were converted to human gene symbols, whatever the organism studied; row order is not kept.

Genes (42): AIFM1, ARF4, ATAD3A, CCT4, DDX21, DDX3X, ELAVL1, IRS4, MCM7, NTPCR, NUP160, NUP205, NXF1, PCBP1, PCBP2, PCNA, PDCD11, PGAM5, PHB2, PPP3CA, PRKDC, RANBP2, RBM14, RPL23, RPL9, RPS15A, RPS3, RUVBL1, SLC25A11, SLC25A13, SLC25A5, SMC1A, SMC3, TIMM50, TUBA1C, TUBB6, VIM, WDR6, YWHAB, YWHAE, YWHAG, YWHAH
Column: fimmu-10-02067.nxml--Gene_symbol
Caption: Several of these proteins were selected for further functional analysis and validation (Figure 2C, **Table 1**)  Identification of the top twenty-two ANKRD55-interacting partners from total protein extracts and nuclear extracts from HEK293 cells, ranked by NSAF valueYWHAEYWHABSLC25A5YWHAHRPS3YWHAGTUBB6SLC25A11NTPCRRPS15ASLC25A13RPL9ARF4CCT4PGAM5MCM7PCBP2PCBP1TIMM50RPL23PPP3CAPCNAVIMPHB2DDX3XTUBA1CSMC1ADDX21ATAD3ASMC3PRKDCNXF1RUVBL1RBM14AIFM1ELAVL1IRS4WDR6NUP205NUP160PDCD11RANBP2

Genes (43): ANKRD55, CAD, CCT4, CCT7, CKB, CS, DHX9, EEF1A1, EEF1G, EEF2, EIF4A1, EIF4A3, FASN, GANAB, GCN1, HSP90AB1, HSPA1A, HSPA5, HSPA8, HSPA9, IFT74, MCM5, MYH10, OAT, PAICS, PHB1, PKM, PRKDC, RACK1, RPS3, SLC25A13, SLC25A5, SLC25A6, SMC1A, SMC3, TCP1, TUFM, VIM, XRCC6, YWHAB, YWHAE, YWHAH, YWHAZ
Column: Data_Sheet_1.docx-0-Gene_symbol
Caption: (NE) and total (TPE) protein extracts in the presence or absence of cross-linker DSP (**Supplementary Figure 1)**  Click here for additional data file

Genes (90): ABCD3, ACACA, ACLY, ADSL, ARAF, ATP2A2, ATP5PO, ATXN10, BSG, C1QBP, CAD, CCT8, CDK5, CLTC, CNOT1, COPG1, COQ8A, CSE1L, CTPS1, DDB1, DDX21, DDX3X, DNM2, DYNC1H1, EIF3A, EIF4A3, ETFA, FARSB, FASN, FLNA, GANAB, HSD17B12, HSPA9, IARS1, IFT56, IMPDH2, IPO4, IPO5, IRS4, KPNA2, LARS1, LRBA, LRPPRC, MCM3, MCM6, MIB1, MYBBP1A, NOP56, NUCLEOLIN, NUP160, OAT, PI4KA, PNPLA6, PPP2R1A, PPP2R2A, PRKDC, PRMT5, PRPF8, PSMC3, PYCR3, RAB5C, RARS1, RARS2, RBM39, RCN2, RPL7A, RPLP0, RPS2, RPS3A, RTCB, SF3B3, SLC1A5, SLC25A1, SLC25A3, SLC27A4, SMC1A, SNRNP200, SRPRB, TIMM44, TLN1, TRIP13, UBE3C, UBR5, USP7, USP9X, VARS1, VDAC2, WDR6, XPO1, XPOT
Column: Data_Sheet_1.docx-1-Gene_symbol
Caption: (NE) and total (TPE) protein extracts in the presence or absence of cross-linker DSP (**Supplementary Figure 1)**  Click here for additional data file

Genes (168): AARS2, AASDHPPT, ACOT8, AGK, ALDH1B1, AMOT, ANAPC1, ARF3, ASNS, ATAD3A, ATAD3B, BTAF1, C1QBP, CCDC8, CCT2, CCT3, CCT5, CCT6A, CCT7, CDC45, CDIPT, CNOT9, COPA, COPB1, COPB2, DARS1, DDOST, DDX1, DDX17, DDX39A, DDX47, DHRS7B, DHX15, DHX30, DHX37, DHX9, DIMT1, DIS3, DSG2, EEF2, EFTUD2, EI24, EIF3L, EIF4A1, EIF4A3, EPRS1, ESYT2, FAF2, FAR1, GALK1, HAX1, HEATR1, HNRNPA0, HNRNPH1, HNRNPH3, HNRNPU, HSP90AB1, HSP90B1, HSPA1A, HSPA8, HSPD1, HSPH1, HUWE1, IARS2, IFT52, ILF2, IPO7, IPO9, IQGAP1, KHSRP, KPNB1, LAS1L, LBR, MATR3, MCM4, MCM5, MDN1, MIB1, MSH2, MSH6, MTHFD1, MTHFD1L, MYO1B, MYO1C, NAT10, NCLN, NDUFA13, NONO, NSUN2, NUMA1, NUP188, OTUB1, PABPC1, PCMT1, PKM, POLD1, POLR2B, PPIA, PPP6R3, PRDX1, PRPF31, PRPF8, PRPS1, PSMC4, PSMC6, PSMD12, PSMD2, PSMD3, PTPN1, RCC1, RFC1, RFC3, RPL11, RPL22, RPL3, RPL8, RPN2, RPS11, RPS14, RPS16, RPS18, RPS20, RPS4X, RPTOR, RUVBL1, RUVBL2, SCO2, SEC61A1, SF3B3, SLC25A10, SLC25A18, SLC25A6, SMARCA5, SMC3, SMC4, SNRNP200, SRM, SRSF3, STT3A, STUB1, SURF4, TARBP1, TARDBP, TBC1D4, TCP1, TELO2, TFRC, TIMM23, TIMMDC1, TNPO1, TRAP1, TRIM28, TUBA1B, TUBB, TUBB2A, TUBB4B, TUBG1, TUFM, UMPS, UNC45A, UQCRC2, USO1, VDAC3, WDR11, WDR36, YBX1, YWHAQ, YWHAZ
Column: Data_Sheet_1.docx-2-Gene_symbol
Caption: (NE) and total (TPE) protein extracts in the presence or absence of cross-linker DSP (**Supplementary Figure 1)**  Click here for additional data file

Genes (8): ANKRD55, CLTC, PRKDC, RPS3, SMC1A, SMC3, TUBB, VIM
Column: Data_Sheet_1.docx-6-Antibody
Caption: (NE) and total (TPE) protein extracts in the presence or absence of cross-linker DSP (**Supplementary Figure 1)**  Click here for additional data file

Genes (50): ABI2, ACLY, ANKS1A, ASH1L, BACH2, BANP, BOLA2, CABP5, CARD9, CFAP206, CIAO1, CLIC3, CNOT6L, DEUP1, FANCL, FHL2, FRS3, GART, HGS, HIF1AN, HSF2BP, IFT46, IFT52, IFT70A, IFT74, LEF1, LRGUK, LRP2BP, MIB1, NCK2, NNT, NOXA1, PFDN5, PHLPP1, PHLPP2, PTK6, RABGEF1, RPS3, SF3A3, SUFU, TCAP, TEKT4, TRIM23, TRIP6, YWHAE, YWHAG, YWHAQ, YWHAZ, ZMYND19, ZSCAN1
Column: Data_Sheet_1.docx-7-Gene_Symbol
Caption: (NE) and total (TPE) protein extracts in the presence or absence of cross-linker DSP (**Supplementary Figure 1)**  Click here for additional data file

Paper: PMC6759997
